Paper: PMC12790720
Source: Rummagene, which extracts columns of genes from supplementary tables. Genes are given as human symbols even where the study used another organism, and not in the table's order.

Column: mmc2.xlsx-S3_EV_marker_proteins-Unnamed_1
Genes (100): A2M, ACLY, ACTB, ACTG1, ACTN4, AHCY, ALB, ALDOA, ANXA1, ANXA11, ANXA2, ANXA4, ANXA5, ANXA6, ARF1, ATP1A1, BSG, CCT2, CCT3, CCT5, CD63, CD81, CD9, CDC42, CFL1, CLIC1, CLTC, EEF1A1, EEF2, EHD4, ENO1, EZR, FASN, FLNA, FLOT1, FN1, GAPDH, GDI2, GNAI2, GNAS, GNB1, GNB2, GSN, H4C1, H4C14, H4C2, HSP90AA1, HSP90AB1, HSPA1A, HSPA5, HSPA8, ITGA6, ITGB1, KPNB1, LAMP2, LDHA, LDHB, LGALS3BP, MFGE8, MSN, PDCD6IP, PFN1, PGK1, PKM, PPIA, PRDX1, PRDX2, PTGFRN, RAB14, RAB1A, RAB5A, RAB5B, RAB5C, RAB7A, RAB8A, RAC1, RAN, RAP1B, RHOA, SDCBP, SLC16A1, SLC3A2, STOM, TCP1, TFRC, THBS1, TKT, TPI1, TSG101, TUBA1A, TUBA1B, TUBA1C, UBA1, VCP, YWHAB, YWHAE, YWHAG, YWHAH, YWHAQ, YWHAZ
